Paper: PMC9530922
Source: Rummagene, which extracts columns of genes from supplementary tables. Genes are given as human symbols even where the study used another organism, and not in the table's order.

Column: CMMM2022-3106688.nxml--AT_II-associated_genes
Caption: and overall survival (OS), progression-free survival (FP), and postprogression survival (PPS) using Kaplan-Meier plotter (**Table 1**)  The relationship between the expression level of AT II-associated genes and NSCLC prognosisOSAQP4CLDN18FOXA2NKX2-1PGCSFTP-BSFTPCSFTPD
Genes (8): AQP4, CLDN18, FOXA2, MID1, NKX2-1, PGC, SFTPC, SFTPD
